Gene lists read by software from the paper's tables and supplementary files (Rummagene). Names were converted to human gene symbols, whatever the organism studied; row order is not kept.

Genes (11): FOSL2 EOMES CREB1 RORB ZNF85 TBX15 SREBF1 SREBF2 SNAI3 TWIST1 RARG
Column: media-1.pdf-2-TF

Paper: PMC11839127
